Paper: PMC9255966
Source: Rummagene, which extracts columns of genes from supplementary tables. Genes are given as human symbols even where the study used another organism, and not in the table's order.

Column: elife-78870-supp1.docx-0-Antibody
Caption: lanthanide metal-conjugated antibodies and lectins compatible with CyTOF, which we refer to as CyTOF-Lec (**Supplementary file 1**)  Supplementary tables
Genes (22): ALB CCR5 CCR6 CCR7 CD19 CD27 CD28 CD38 CD4 CD69 CD7 CD8A CXCR4 CXCR5 ICOS IL7R PTGDR2 SELL SELPLG TIGIT TNFRSF4 TNFRSF8
